Paper: PMC5663188
Source: Rummagene, which extracts columns of genes from supplementary tables. Genes are given as human symbols even where the study used another organism, and not in the table's order.

Column: v1.xml-Table_4-Nr
Genes (6): C2 C3 C4A C5 C6 C7
